Gene lists read by software from the paper's tables and supplementary files (Rummagene). Names were converted to human gene symbols, whatever the organism studied; row order is not kept.

Genes (6): C2, C3, C4A, C5, C6, C7
Column: ja6c14908_si_001.pdf-0-Unnamed_0

Paper: PMC13761269
